Gene lists read by software from the paper's tables and supplementary files (Rummagene). Names were converted to human gene symbols, whatever the organism studied; row order is not kept.

Genes (22): MMP1, MMP10, MMP11, MMP12, MMP13, MMP14, MMP15, MMP16, MMP17, MMP19, MMP2, MMP20, MMP21, MMP24, MMP25, MMP26, MMP27, MMP28, MMP3, MMP7, MMP8, MMP9
Column: fgene-12-809600.nxml--Unnamed_0
Caption: B cells, CD8+T cells, CD4+T cells, macrophages, neutrophils, and dendritic cells in BRCA, respectively (**Table 2**)  Correlations between MMPs expression and immune cell infiltration Abbreviations: P, positive; N, negative; 0, without correlation; MMP, Matrix metalloproteinaseMMP1MMP2MMP3MMP7MMP8MMP9MMP10MMP11MMP12MMP13MMP14MMP15MMP16MMP17MMP19MMP20MMP21MMP24MMP25MMP26MMP27MMP28

Paper: PMC8770541
